Gene lists read by software from the paper's tables and supplementary files (Rummagene). Names were converted to human gene symbols, whatever the organism studied; row order is not kept.

Genes (5): GAPDH, IGF2BP3, TP53BP1, SPOP, PTEN
Column: 12943_2024_2120_MOESM2_ESM.docx-1-Name

Paper: PMC11438201
